Gene lists read by software from the paper's tables and supplementary files (Rummagene). Names were converted to human gene symbols, whatever the organism studied; row order is not kept.

Genes (18): ANGPTL3, ANGPTL4, ANGPTL8, ANTXR1, CLEC10A, COL1A1, COL3A1, COL6A1, CSF1R, GAPDH, IL10, IL6, LOX, MRC1, NOS2, PECAM1, SLC2A1, TEK
Column: elife-24071-supp1.docx-0-Protein
Caption: primer sequences in this study were validated in previous studies and are listed in **Supplementary file 1**  Primer sequences for qPCR.DOI: http://dx.doi.org/10.7554/eLife.24071.021

Paper: PMC5391203
